Paper: PMC4462944
Source: Rummagene, which extracts columns of genes from supplementary tables. Genes are given as human symbols even where the study used another organism, and not in the table's order.

Column: supp_E15-03-0178v1_mc-E15-03-0178-s02.xls-Sheet1-Unnamed_0
Caption: Supplemental Materials
Genes (98): ABL1 AKAP14 ARRB1 AURKB BCAR1 BCR BLK BMP2K BRCA1 BRCA2 CASP10 CASP8 CBL CCM2 CD44 CD79B CDC42 CDK4 CDK5 CFL1 CFL2 CKMT2 CLTC COPB2 DAPK2 DGKG DPP4 DSTN DUSP23 FLNA FYN GANAB GOLGA2 GOLGB1 GRB2 HCK HRAS IRAK2 ITCH KIF20A KIT LCK LIMK1 LYN MAP2K5 MAP3K2 MAP3K9 MAPK1 MAPK10 MAPK14 MAPK8IP3 MAPK9 MAPRE1 MBL2 NCOA3 NEDD9 NUAK2 PAK4 PARD6A PDCD10 PIK3C2B PLCE1 PLCG1 PLCG2 PLK3 PRKACA PRKAR2A PRKCA PRKCSH PRKCZ PRKD1 PSPH PTPRC PTPRN PTPRT RAC1 RAF1 RGS2 RIPK1 RYK SH3RF1 SRC SSH1 STK25 STK26 STK39 STYX SUPT20H TLR4 TMED7 TPD52 TRRAP TSSK3 TTBK2 TTC33 UNC119 VRK1 ZAP70
